Paper: PMC11026262
Gene lists read by software from the paper's tables and supplementary files (Rummagene). Names were converted to human gene symbols, whatever the organism studied; row order is not kept.

Column: 10875_2024_1705_MOESM1_ESM.pdf-6-Unnamed_0; 10875_2024_1705_MOESM8_ESM.xls-Sheet0-Table_S5_Immune_cell_subset_in_APDS1_patients_versus_controls
Genes (10): C2, C6, SLC10A7, C5, C9, ANXA2, IFI27, C3, C4A, C7

Column: 10875_2024_1705_MOESM7_ESM.xlsx-Panel1-6-Unnamed_6
Genes (5): CD38, ENTPD1, APC, B3GAT1, CCR6
